Paper: PMC3351382
Gene lists read by software from the paper's tables and supplementary files (Rummagene). Names were converted to human gene symbols, whatever the organism studied; row order is not kept.

Column: nihms-268754.nxml--Unnamed_1
Genes (5): PRKN, FAN1, VIPR2, BCR, OTUD7A
